Paper: PMC5578490 (part 1 of 2)
Source: Rummagene, which extracts columns of genes from supplementary tables. Genes are given as human symbols even where the study used another organism, and not in the table's order.

Column: pgen.1006879.s018.xlsx-5FC_all_annotated_tags_txt-Nearest_Ensembl
Caption: accessible in the cancer condition and 593 were more accessible in the normal condition (**S3 Table**)  Chromatin accessibility regions showing differential accessibility in OAC-derived cell lines.Columns J-Q show normalized Tn5 cutting frequency within each indicated 500 bp window in each of the indicated cell lines. Peaks are assigned to the gene with the nearest TSS.(XLSX)  Click here for additional data file
Genes (926): PTPN12, DHX36, TJP2, TAS2R38, GSTO2, NPY4R, GOLIM4, EPB41L1, MAP4K4, ARPC1B, MAP3K7CL, SPINK4, NTSR2, CHMP4B, PITPNM3, DRC8, MTSS2, AKAP1, COL6A3, CRTC3, NBAS, TMEM214, PPP1R3A, VIT, GALNT17, POLR1C, RNF207, SAMTOR, BAALC, DOP1B, LACC1, RAB30, CACNA2D1, PTPN13, ZNF430, TRABD2B, PMEPA1, CDK14, NIBAN1, P3H4, PTBP2, ZNRF3, USP54, AK5, MME, ST3GAL1, SPTLC3, LACTB, SDC2, URB2, ACBD3, N4BP3, SUCLG2, TMEM45B, TENM2, WLS, IL37, AMOTL2, STARD13, BICRA, OLFM4, CYP51A1, ARFGAP2, ZNF486, LMTK2, FGGY, FABP12, OMA1, KIF12, SYNPR, LRFN2, MTARC1, EPHB1, SLC13A1, CTTNBP2, AGPAT4, GAREM1, CHML, CFTR, TBX15, TBX18, PLD5, ZC3H4, JDP2, MATCAP2, ALG1L2, VMA22, LRRC73, EEIG1, INSC, PCMTD1, GLYATL1, NANS, INVS, GRB7, ASB13, MAF, EFCAB6, ADAM7, CHSY3, PFKP, MKLN1, FAT3, CDCP1, SUSD1, FERMT2, LRATD1, ECHDC3, CALHM6, ABCC4, SLAMF6, RHPN2, KCNK9, NDNF, KCTD15, CACNA1D, CALML5, MAP1LC3B, KIF16B, AGR2, PYGB, CALD1, TIGD6, ARHGAP42, TMEM222, SGCD, JAM3, ANKFN1, ODC1, MSI2, DTNBP1, IGFLR1, ADGB, TEX35, CRISPLD1, UACA, GJA1, CLIP2, PLEKHA6, NMNAT2, ZNF648, MYL10, PDZK1, DTWD1, AGTR2, CYP2B6, SMURF1, RGMA, DOCK4, RBMS3, GPATCH1, DAAM1, SYT8, BNIP2, YWHAG, ZNF132, ZNF589, PPARG, CDH17, CFAP161, AZGP1, DHRS7, GDPD4, CCDC85A, TES, SEMA3C, LDHAL6B, PLEKHA7, RARS1, DEFB1, HPCAL1, PBX1, ME3, RAB20, C1QTNF9, TMEM217, CBLB, POM121L12, LRCH3, KRT16, MED13, TLR5, ARHGAP20, KAT14, CSPG4, RTN4, PTPN3, CFAP20DC, OVGP1, FGFR2, SPO11, KLC4, URI1, KALRN, NOD1, ADGRF1, PALM2AKAP2, PMVK, ARFIP1, CLRN3, VIP, TSEN2, ARMC9, CLDN18, TMEM100, SPINT2, ANKIB1, FOXE3, ZNF681, TMC4, HNF4A, ECH1, NUDCD1, SSUH2, PLXNC1, RALGAPA2, BMPER, PCDH7, KCNIP1, FOXH1, PDE9A, AMBP, TFEB, FFAR2, CRIP3, ZNF493, DUSP10, ZNF185, CHN1, OTOP1, NAV1, GRIA4, STEAP4, RALGPS1, IGF2BP2, MAB21L2, ARL4A, ZNF133, RNF150, PHTF2, F2RL1, LBR, FOXP2, ZNF23, AQP7, SPRR4, SRF, ASB4, DGCR6L, LBH, REV1, MRPS28, SNX31, PKDCC, FYB2, AACS, UNC93B1, GALNT15, SDCBP2, SEL1L3, MEX3B, DLD, KLF4, SLIT2, C19orf33, PLCB1, IL2RA, ARHGAP27, LRRC66, DNAH7, PARD3B, ANOS1, TCF7L2, AFF1, SPTBN1, PIAS1, CLDN12, PLCB4, ZNF277, AFAP1L1, PLEKHO2, STK3, LAPTM4A, FXYD5, RPEL1, TAF2, SLC45A4, CD2AP, BMPR1B, NMRK1, SOWAHC, VPS41, PRKCG, ENG, MYO18A, FNDC1, ATP5MC2, GBX2, ADGRV1, PCNX1, TMEM170B, TFEC, HTRA1, KCNJ15, CST7, NEDD9, CD9, FRS3, CDHR3, DAB2IP, HEMGN, CADM1, TMPRSS11F, ACTL8, PDXK, NSMCE2, CDK17, WDR17, ADCY10, ATP8B4, BLVRA, LRRC31, KRT15, TANC1, MRPS9, BDH1, AREG, MYLK4, LCOR, LDLRAD4, FOXC1, BMPR2, IMPA2, AGAP3, PRKAG2, KIF2B, MDFIC, EFCAB11, SPRY1, RELN, PLET1, ADRA2C, TMPRSS5, KYNU, GTF2A1, KIN, TBC1D14, SMIM30, HGF, ETNK1, MICAL2, LAT2, RUNX2, EVA1C, EBF2, NIPAL4, FMN1, RAB32, ADPRHL1, PIP5K1B, TMCC1, PECR, F11R, ZCCHC4, PLA2G4F, SLC20A2, ADCY8, NFKBIZ, KRT17, PCSK5, HMCN1, ELF3, KCND2, GRHL2, ZNF462, ST18, TM6SF1, BDKRB1, ZFPM2, BANK1, ABCB4, NRCAM, C5orf63, RNF214, MASP1, GCM1, PLXNA2, SEC16B, CCDC190, STYK1, SH3D19, IPCEF1, CLDN3, GLB1L2, EPHA4, EGR3, HIF1A, RPS6KA2, SKIL, RARRES1, LPAR5, RFTN1, UNC5CL, RND1, KBTBD3, ACSL4, ABCC3, PLCXD3, SLC7A11, ATOSA, ST7, LONRF3, KDF1, PCSK2, FAM124B, TPD52L1, BAIAP2L1, MTCL1, SNTB1, NRIP1, KBTBD11, NAIF1, DIO2, ACSS1, ZBTB32, VTCN1, SPARC, COG2, LRRN3, SULT1E1, ZNF33B, ZMAT3, OGDHL, HEY1, TM2D3, EEF1E1, RAD23B, ANXA5, KLHL35, CDRT4, CAV2, LRRC43, NDRG1, GADD45A, SEMA3D, PRELID3B, ACLY, DGAT2, GRID2, SYPL1, SMIM24, MET, RBPJ, IGSF9B, SNX19, SPATS2L, CDYL, FSTL4, RGS5, PAK1, FBN2, DENND11, GPR180, ANKRD7, F7, STK24, COMMD8, ZNF91, MTHFD1L, OR6C68, NSMAF, PROCA1, GNG2, IRS2, CLDN15, FBLN5, LPIN1, PRUNE2, GALNT7, DYNC1I1, DPYSL2, MRPL14, RIN3, NIPAL3, TENT5C, COL8A1, RAB38, REC8, PLS3, ASZ1, PLOD2, ROBO2, ARRB1, CCSER2, NRN1, C1orf198, AFDN, NCK2, SLC15A1, TTC8, JADE1, PRMT6, CHFR, TBX2, SATB2, TCAF1, LAMA3, ETV6, MGAT5, S1PR1, KCNS3, EEA1, PABPC1, RCE1, OXNAD1, BARX1, HMX3, GLDN, FOXP4, ATM, OSTF1, ANXA13, ZKSCAN1, SYBU, ITGA11, PTPN6, MTNR1B, DNAH6, SUCLG1, KRCC1, PLCH1, ZNF777, ST14, DLG2, NREP, KCNMB2, ZNF626, COL28A1, GAS1, TBC1D2B, LTBP1, TLE1, AMER3, GPA33, TESC, PPP2R1B, ZCCHC17, ZNF804B, HOPX, LSMEM1, PXDC1, SMYD3, COBL, TGFBR3, TTC39C, ULK4, ACYP2, LRATD2, PRMT8, TBC1D1, PLA2G4B, KIF26A, BHLHA15, MGAM2, LRCH1, ADAMTS8, ELN, ELF1, DZIP1, CYTL1, MIEN1, NPAS2, PSAT1, SUCO, CFAP90, LNX1, USH1C, TSLP, PGPEP1L, JMJD4, GYPC, PAG1, SDC1, USH2A, ARL4C, NR3C1, DDX10, RHBDD1, BBOX1, COX11, ATP7B, ADAMTS2, PRDM1, ESRP1, RFK, ANKRD10, RHOU, APBA1, RAPGEF5, CLDN23, ZFP36L2, VGLL4, LEP, SPATA4, MACC1, SDCCAG8, NOAZFP, SDK1, ZC3H12C, ATXN7L1, PXDN, GPR22, BCAS3, SKOR1, FLRT3, KCNJ2, THBS2, TRIM62, C1orf116, HAND2, LTBP4, SH3GLB1, ECRG4, AMBRA1, BARX2, PSMD3, NR0B2, DOCK2, WDR27, DNAH5, MYT1L, ZBTB43, CFAP299, DENND2B, ENAH, XAF1, DACH2, MYOCD, MLXIPL, PRSS23, EED, ARRDC4, SLC9A2, KLK5, FAM174A, APOBEC3A, ACSL5, RABGAP1L, ELAPOR2, PTPRE, TNFRSF11B, TNS3, ROBO1, SOX11, NMNAT3, SLC22A2, ARL6IP6, CTNND1, RPUSD4, CRACDL, RLBP1, LRRC4C, PDZRN3, NNMT, NDUFC2, ZBTB10, RIMS1, OTOL1, PRAME, FBXW7, PTPN14, LRIG1, BCL2A1, DPYSL3, KLK6, CTNNA2, NUAK1, TERF1, IL16, ACTA1, ALPK2, TMC7, FRMD3, LRRC1, TOGARAM2, SNTG1, CAVIN4, ADAMTS3, MDH2, AFAP1, BMP6, CCDC81, JAG1, GOLM1, IGFBP3, SEPHS1, DHX15, RASSF6, POF1B, PDE5A, PDE4DIP, SMG6, MTERF1, NAXD, CUX1, ZNF608, C6orf132, CDC42EP3, KRR1, KIF13A, ITGB3, TSPAN12, SDHAF3, HEBP1, ABTB3, TGFBI, SLC14A2, MXRA7, JAKMIP2, RHO, MAP3K9, PABIR1, DSTN, GPR68, DSC3, PDE7B, PFDN4, KRABD4, GTF2IRD1, AUTS2, IKBKB, SLC25A13, SLC52A3, B3GALT1, GATA6, MYLK, GDA, FIG4, TRAK1, DCLK2, KCNV1, CFLAR, CA13, GRIA1, GNE, ITIH2, POU6F2, WDR26, PPA2, NUPR2, EPHA7, ATP5MC1, CLMP, AP2A2, SLC24A3, ARHGAP21, MORF4L1, TNFSF15, ZHX2, DMRTA2, RGS17, SCOC, RBCK1, BMP2, VAPA, MYLIP, ADGRG6, INPP4B, SPIDR, DOCK1, BTNL9, PPFIBP2, ATXN1, CPNE8, SGSM3, ADAP1, ABCB5, WDR5B, RORB, LYPD6, B3GALT5, DCUN1D4, NTN4, ADI1, ZNF85, STOM, ELOVL4, ZC4H2, CABLES1, FZD5, PROZ, KLF9, SERINC4, ABTB2, CCND1, MTMR4, CDC42BPB, MGST2, ASPHD2, CACNA1E, MCF2L, MKI67, ZIC4, CRTAM, CASQ2, IL6R, AGTR1, MIGA1, PKP2, SCHIP1, CCDC150, ZNF736, SUMO1, ARHGAP25, DAPP1, SLC8A3, RPTN, TPRG1, ZNF682, RAB4B, RHOBTB3, P2RY2, ACTR3, DSC1, CNTN5, C1S, SPOCK1, GPR161, DMAC1, QKI, QSOX1, P3H2, FAM107B, CALM1, ST3GAL4, SPMIP3, ARHGAP32, ADCY7, SPRED1, CAV1, AGT, JUP, ANKS6, ANO1, KCMF1, TUBA1C, SEMA3E, NEK10, SOX7, PRKCE, SIPA1L3, TMTC2, CRISPLD2, CEACAM3, BLK, KCNMA1, NEO1, CYP3A5, ARRDC3, AKAP9, IL12A, EXOSC9, PADI3, PGCKA1, ID3, CALM2, BUD13, DHCR24, UBE2E1, BTD, BACH1, MMP1, CAPZB, CYSLTR2, KIF13B, NT5C1B, KIF26B, CAPN2, MACROD2, ANAPC7, LAMB4, NFKB1, SYTL2, FSCB, GABBR2, ZNF254, SLC5A1, CD22, ITGA6, WDFY2, CEACAM6, BCL6, CASTOR1, GNA14, RHEB, SCARB2, EFHC1, LGALS4, HSD17B2, RGS7, COL12A1, B4GALNT3, OXR1, ERBB2, RBM20, CCK, DNAI7, TMEM132E, ZNF280D, ELOVL6, SLC39A10, RBBP8, COQ8A, TRIM32, TMEM200C, PRLR, HPD, PIK3CG, ATP6V0A4, TSKU, MED30, SEMA4D, BCL2L10, ATXN7L3B, ASS1, LHFPL2

Column: pgen.1006879.s018.xlsx-5FC_all_annotated_tags_txt-Gene_Name
Genes (1019): KRTAP9-6, DCDC1, PPA2, FAM110C, PDE10A, VAPA, ACSL4, ZC3H4, CIDEA, SCARB2, IL16, MET, MMP1, C6orf132, OR6C68, CASQ2, LRRC31, DRC8, SEMA4D, HLX, AMER3, BTD, PIAS1, PPTC7, PLA2G4B, CRACDL, ABCB5, PSAT1, KCTD15, GRIA4, AGAP3, HOPX, CDYL, ASPHD2, ID3, SOWAHC, SNTB1, ASB4, QKI, TNFAIP8, CLEC19A, CHST2, TNFSF15, DTNBP1, PLOD2, PLEKHO2, ABCB4, PGCKA1, NR2E3, RBPJ, KCNMB2, KIF13A, ZNF277, DAAM1, NR3C1, ADI1, NEDD9, SLC39A10, SCHIP1, DYNC1I1, C1orf116, CLDN3, CDK14, LRRC43, RSL24D1, ABTB2, FZD5, ZNF85, RARRES1, DOCK4, MACROD2, NDNF, HPD, ALG1L2, SYPL1, HMCN1, VMA22, CTNND1, SPO11, ANO1, TFEC, RIMS1, LMTK2, RHPN2, CSPG4, TBX18, MXRA7, ZCCHC17, SEMA3A, PMEPA1, SAMTOR, SPMIP3, TLE1, ITGB3, RBCK1, STOM, VTCN1, ANAPC7, RABGAP1L, CALM2, AACS, FAM174A, STN1, SKOR1, ZC4H2, UBE2E1, FFAR2, KCNK12, BMP2, HNF4A, KLHL35, INVS, P3H4, DUSP10, HEBP1, TSKU, COQ8A, GRHL2, PYGB, MYOCD, STK24, PHTF2, CFAP161, KIF13B, AMOTL2, SPATA4, CCDC150, ZNF804B, CCK, CACNA2D1, NAV1, CDCP1, HNF1B, ZKSCAN1, RBMS3, SDCCAG8, COL6A3, RORB, ITGA6, BCL2L10, ZNF681, SPIDR, TESC, CLDN23, SMG6, CAPN2, TMC4, CALHM6, AKAP9, BARX2, CFAP90, SLC45A4, ANKIB1, NAA30, IL12A, CST7, ATM, AFAP1, SUCLG1, PABIR1, VGLL4, TMPRSS11F, GLYATL1, POLR1C, SEMA3C, SLC25A13, ABTB3, GATA6, DSTN, IKZF3, C19orf33, AFDN, KIF2B, CFAP299, FBN2, RCE1, EBF2, PDZRN3, ARHGAP21, LRATD2, SMIM24, SNTG1, ATXN1, EFCAB11, RGS17, PTPRE, KRT15, CABLES1, IFRD1, PLCH1, UNC5CL, LRCH3, CLDN15, TMEM170B, BCL7A, FXYD5, ADAMTS2, DEFB1, STARD13, DHX15, BTNL9, CCND1, TPD52L1, TBX15, PLA2G4F, ITGA11, PIK3CG, CDRT4, BCL6, RHOBTB3, KIF12, COBL, GPR180, EHF, PDGFC, PKP2, GLDN, SLC52A3, KLC4, PADI3, CD2AP, RPUSD4, NBAS, KCNIP1, DACH2, PPIAL4D, RAB32, CCN4, FBXW7, EPHA7, PDE5A, BMPR2, JADE1, TLR5, RAPGEF5, OGFRL1, ZCCHC4, SPTLC3, ST7, JAM3, OSTF1, CAPN8, ZNF777, OXNAD1, RLBP1, DNAH5, GOLM1, POU6F2, KRR1, URI1, CHN1, PABPC1, PRLR, MEX3B, DLG2, OLFM4, GDA, LRRN3, DSC3, ASZ1, KIF26A, EPHA4, PCSK5, NNMT, BICRA, TMEM45B, COMMD8, FOXC1, CDHR3, PCNX1, COL19A1, STEAP4, CHN2, ATP6V0A4, PBX1, ZFP36L2, CDK17, ANKS6, WNT2B, DSC1, RAB38, ABCC4, NPY4R, TCP10L, PAG1, CAPZB, AMBP, MIGA1, KDF1, MORF4L1, ECRG4, GPC4, SH3GLB1, TMEM214, PLXNC1, CTTNBP2, CA8, RHBDD1, ZNF91, KRTAP9-7, CYP51A1, C1QTNF9, SSUH2, AFF1, TNFRSF11B, CCDC190, ATP5MC1, IKBKB, JUP, ANKFN1, ZC3H12C, BDH1, SEL1L3, NTPCR, COL12A1, MYT1L, ATOSA, PAK1, CHSY3, GAREM1, PRUNE2, CHFR, ASB13, NAIF1, DPYSL2, MACC1, ZNF33B, SEMA3E, ZNF682, SDC1, TBX2, ASS1, MYLK4, SDHAF3, SKIL, TSPAN12, IL2RA, AMBRA1, POF1B, ST3GAL4, GADD45A, ETNK1, KCNS3, ZNF462, ANKRD22, SMIM30, GTF2I, SIPA1L3, BAIAP2L1, SPATS1, ATXN7L3B, MGAT5, SLC14A2, PROZ, SPRR4, FOXH1, HSD17B2, ERBB2, SEPHS1, OTOP1, ZNF626, MICAL2, SMURF1, SPATS2L, CTNNA2, DNAH6, ELAPOR2, FGFR2, ZNF648, SLC2A12, ENAH, OTOL1, GALNT7, BBOX1, ADCY8, LRFN2, ARL4C, NRXN3, BMPER, HNRNPD, TEX35, ADAM7, GPATCH1, QSOX1, BCAS3, MTNR1B, DIO2, SATB2, CFTR, SLC20A2, PRAME, GAS1, RPEL1, USP54, SCOC, C5orf63, TRABD2B, NDUFC2, LRRC66, MYO18A, DAPP1, SLC22A2, XAF1, ARRB1, ZNF132, PRMT6, SDK1, NAXD, SLIT2, WDR5B, KBTBD11, ACSL5, PLCB1, DMRTA2, LRRC4C, PLEKHA7, C1orf198, BUD13, LPIN1, PDE4DIP, WDR17, SLC7A11, EHD3, CDRT15, LRIG1, AGR2, VPS41, PRKAG2, AGT, GNE, MAP3K9, SMYD3, N4BP3, EEIG1, ZNF726, BANK1, CAV2, BAALC, ZFPM2, ARL6IP6, FAM107B, TMEM100, PCSK2, NRN1, RPTN, TM6SF1, SSPN, NFKB1, MAB21L2, FYB2, ZIC4, MRPS9, ADCY10, DCUN1D4, CYTL1, ECH1, PPP1R3A, LRRC1, CFAP20DC, HMX3, ANKRD7, PDZK1, CAPZA2, RAB30, MRPL14, LHFPL2, NRCAM, PDE9A, GALNT5, RHO, MTMR4, TBC1D14, SNX31, SLC8A3, TBC1D2B, ULK4, RALGAPA2, NIPAL3, PROCA1, KBTBD3, PHLDA1, EIF1, CUX1, FRS3, CFLAR, WDFY2, ST14, OVGP1, FRMD3, TJP2, ANKRD10, KLK6, ZNF280D, CLMP, PECR, B4GALNT3, FAT3, SLC13A1, MAP4K4, IKBKG, KRT17, ZNF724, DMAC1, MSI2, ZNF493, TNFSF8, PLET1, CRTC3, WDR26, CD22, PNMT, ROBO2, NUPR2, DHRS7, EFCAB6, RGMA, EPHB1, TRAK1, AFAP1L1, CRTAM, KCND2, NR0B2, CBLB, GDPD4, LPAR5, TCAF1, CYFIP1, CAVIN4, TMEM135, LURAP1L, KCP, KRABD4, IGSF9B, UGT2B10, RNF150, SUCLG2, FOSL2, AGTR1, EFHC1, TM2D3, FNDC1, HTRA1, FIG4, TSEN2, CALML5, KCNV1, IL37, HPCAL1, NREP, DGCR6L, CA13, RAD23B, VIP, SHB, GLP2R, ECHDC3, TGFBR3, KCNJ2, VIT, LYPD6, CCDC81, LRRC73, CDH17, RFK, MRPL15, TCF7L2, ARHGAP25, LDLRAD4, ATP8B4, CRIP3, TMCC1, USH2A, SDC2, PDXK, SULT1E1, ESRP1, ALPK2, ME3, MAD2L1, RGS5, ZNF736, CDC42EP3, BNIP2, MED13, NT5C1B, NSMCE2, NCK2, PLXNA2, ALG10B, SEC16B, RALGPS1, SLAMF6, PITPNM3, POM121L12, P2RY2, IGF2BP2, ADCY7, IRS2, SH3D19, C1D, TRIM32, TBC1D1, SPMIP7, PRSS23, ACYP2, PLEKHA6, KIF26B, GOLIM4, PPM1L, TOGARAM2, MTHFD2, RELN, PPARG, ZNF430, ACTR3, JMJD4, ARRDC4, KCNMA1, RGS7, EEF1E1, EGR3, FSCB, NUAK1, APBA1, LEP, PKDCC, CYP3A5, CDC42BPB, AREG, ZNF133, PXDC1, ZNF486, PFKP, SUCO, NKAIN3, TSLP, FOXP2, LGALS4, BLK, ZNF254, RNF214, ACLY, LCOR, COX11, TMEM106B, IGFLR1, CLDN18, PFDN4, PRKCG, CHML, AZGP1, SPOCK1, OXR1, NOD1, LTBP1, SH2B2, SERINC4, IL6R, SLC15A1, GJA5, ZNF589, ACBD3, KIF16B, ADAMTS8, TMC7, NFKBIZ, SPINK4, NIPAL4, ELF1, UACA, ADRA2C, ARFIP1, RHOU, SUMO1, ADGRG6, KCNK9, RASSF6, TAS2R38, CACNA1D, DHCR24, TMPRSS5, NSMAF, MREG, PTBP2, CACNA1E, RND1, CALM1, CCSER2, CEACAM6, GPR22, CPNE8, GBX2, ELF3, CLIP2, DENND2B, KYNU, MMP16, ARHGAP20, MAP3K7CL, ARFGAP2, ROBO1, BACH1, GRID2, ATP7B, NEK10, CHMP4B, PPP2R1B, RIN3, KLF9, SOX11, PDE7B, MGST2, DOCK1, LDHAL6B, RBM20, TUBA1C, ACTA1, LACC1, CRYBG3, ARPC1B, ZBTB32, PMVK, CCDC85A, LSM8, MDFIC, RTN4, IGFBP3, ANXA5, P3H2, MED30, PSMD3, AK5, EED, ARRDC3, MDH2, TMPRSS4, DOCK2, ZNF608, TAF2, BARX1, NEO1, SNX19, GPR68, C1S, PARD3B, CYSLTR2, ZNF23, SRF, PXDN, TNS3, ANXA13, KRT16, SYT8, CAV1, GALNT15, PRDM1, GTF2IRD1, USH1C, REV1, NMNAT2, NMNAT3, DOP1B, TGFBI, BDKRB1, TFEB, GRIA1, AKAP1, HEY1, SYNPR, KRCC1, CYP2B6, DRGX, JDP2, IPCEF1, WLS, PLD5, ZBTB10, ARHGAP32, SUSD1, SPINT2, ADAP1, DCLK2, NRIP1, FGGY, ACSS1, C19orf12, GALNT17, F11R, FLRT3, ATXN7L1, KCMF1, IMPA2, COPS8, BMP6, TMEM222, GTF2A1, TMEM185B, LTBP4, SGSM3, FAM124B, RARS1, SPTBN1, TMEM217, ITIH2, FBLN5, LACTB, NDRG1, F7, CNTN5, SSBP2, AQP7, PTPN13, THBS2, PRELID3B, PPFIBP2, MCF2L, NPBWR1, SRD5A2, ADGRV1, MME, GJA1, LSMEM1, ACTL7B, BHLHA15, GYPC, ZBTB43, HEMGN, LBR, PLS3, MAP3K14, ADGB, LNX1, CALD1, TENM2, C14orf132, ZNRF3, STYK1, MAF, CRISPLD2, NOAZFP, GSTO2, SLC9A2, LRATD1, MKLN1, BLVRA, CSNK2A1, STK3, YWHAG, DAB2IP, GPR161, MTSS2, LBH, ABCC3, MYLK, RSPO3, DHX36, RBBP8, NANS, DNAI7, TMTC2, GNA14, HGF, ARHGAP27, PIP5K1B, PALM2AKAP2, F2RL1, SPRED1, ARMC9, APOBEC3A, ELN, AUTS2, ARL4A, TOMM6, RIMS2, SLC5A1, PCDH10, PTPN6, TANC1, ZHX2, LAMB4, ELOVL4, SEMA3D, MATCAP2, MIEN1, PRMT8, DLD, KIN, DNAH7, NUDCD1, LAMA3, ADPRHL1, PTPN3, KLF4, EXOSC9, PTPN12, STX8, FOXP4, TRIM62, NTSR2, INSC, NTN4, JAG1, MTCL1, LAPTM4A, MTERF1, RPS6KA2, MYLIP, SLC24A3, ANOS1, GABBR2, SPRY1, REC8, PGPEP1L, PTPN14, RFTN2, UNC93B1, DTWD1, NMRK1, KCNJ15, MKI67, S1PR1, ACTL8, SYTL2, CRISPLD1, LAT2, SLC30A1, PLCXD3, OMA1, LONRF3, SOX7, SDCBP2, GRB7, DENND11, FABP12, AP2A2, SPARC, URB2, MLXIPL, EPB41L1, LRCH1, RNF207, TES, ELOVL6, TMEM200C, COL28A1, COL8A1, B3GALT5, ST18, FOXE3, GPA33, MAP1LC3B, ADGRF1, SYBU, CLDN12, CD9, RFTN1, CLRN3, ETV6, DDX10, TMEM132E, TENT5C, AGTR2, ZMAT3, GCM1, INPP4B, FERMT2, AGPAT4, RUNX2, MTHFD1L, NIBAN1, JAKMIP2, ODC1, ST3GAL1, GLB1L2, MYL10, KALRN, PRKCE, COG2, FSTL4, DPYSL3, ATP5MC2, TERF1, CADM1, WDR27, TIGD6, BCL2A1, DZIP1, SGCD, EEA1, FMN1, NPAS2, TPRG1, HIF1A, RAB4B, ARHGAP42, GNG2, ADAMTS3, INHBA, CEACAM3, PCMTD1, PCDH7, B3GALT1, KLK5, OGDHL, HAND2, TTC8, PLCB4, MRPS28, CASTOR1, CDH11, EVA1C, TTC39C, RAB20, ZNF185, ENG, DGAT2, RHEB, MASP1, BMPR1B

Column: pgen.1006879.s020.xlsx-ETV1_ChiP_pks_tags_txt-Gene_Name; pgen.1006879.s016.xlsx-Annotated_joint_peaks_txt-Gene_Name
Caption: versus three different OAC-derived cell lines identified three broad clusters of sites (Fig 4C; **S5 Table**)  Chromatin accessibility at ETV1 binding regions across different OAC-derived cell lines.Columns F-M show normalised Tn5 cutting frequency within each indicated ETV1 binding region in each of the indicated cell lines. The final column shows the clustering from Fig 4C.(XLSX)  Click here for additional data file
Genes (320): DLX2, TOP1, NCOR2, TMEM200A, NR1H2, CDC14C, SCAND1, ZNF337, TMEM17, PLCXD2, COL13A1, PADI3, CLDN2, RPS26, TNFRSF6B, NRP1, SRGAP1, ACTBL2, ANXA10, ZFP36L1, REN, SUSD2, IER2, DDR1, RP1, CCN4, MERTK, ZNF281, GDNF, PADI1, HIF3A, DCBLD2, MRPL15, MLN, SPANXN1, MUSK, ANKRD13D, SYCP2, ASAP1, PLEKHG7, SLC25A37, CDC42EP4, MAPK13, NFATC2, KIAA0040, ELP4, FOXG1, MROH6, EGFR, ANTXR2, KCNF1, NAIF1, METTL5, SALL1, LTBP2, DLK1, ITPRID2, PDE8A, BMP4, MLLT6, FRMD3, ST3GAL1, NT5E, RBMS2, ATOX1, TNFAIP3, ACP7, APBB2, UBE2E2, BCL2L1, PRIM2, THBS2, VEGFC, PMEPA1, FST, SOX9, PITPNC1, SIGLEC15, KLK5, MUC2, SERPINE1, RIN2, SGIP1, ASAP2, ADAM19, FOXQ1, LRATD2, TBC1D19, SPRY4, DPY19L1, DGKB, KCNMA1, AFAP1, THSD4, BCL10, C11orf91, PTPN3, KCND2, TEX10, PTPN12, CDKN2B, CDC42BPG, ST3GAL4, TICAM1, PHLDA1, TNRC18, RPE65, LCOR, AREG, DNAAF2, NCKAP5, KRABD4, HDGFL1, ATP6V0A4, OR1D5, SAT1, IGSF6, CCNL1, GALNT5, ADAP1, ASB7, AGO2, TMEM18, DHRS3, EGLN3, SERP2, IL10, PLEK2, CTSB, CLSTN2, OXA1L, H4C8, PMAIP1, PPP1R18, MTAP, ASB2, PRF1, MTHFD1L, CUL2, ITGA2, HS3ST3A1, PPP2R2D, MFHAS1, RAD51AP2, SMAD3, WNT11, ANGPT4, DKK1, TANGO6, TRPM8, SSH1, SLC45A1, LAMB1, TBC1D3F, ERRFI1, WWTR1, CFLAR, WNT7A, VMP1, AMN1, ARHGAP27, ZPLD1, ITGB5, IL17RD, GCNT4, ADORA2B, MALSU1, BTN3A2, ACTB, GOLGA8J, DAPL1, CLEC3B, ZSCAN20, STN1, CDC42SE1, ETV4, TNFSF8, RBFOX1, CYB5B, IPO8, ADCY8, IRAG1, EHF, CMTM7, F3, CDKAL1, DRD1, TNS4, MRPS16, CCDC71L, BDNF, ANXA5, TRIM55, PRSS2, PDE1C, NPAS2, INTU, BAIAP2L1, PRKAR1A, SPP2, TNPO3, IQCJ, CIMIP1, GRM3, RNF43, TRIB1, EBNA1BP2, DUSP6, ACTL7B, FERMT1, POU2F2, IZUMO1R, PCMTD2, BOLA3, DUSP5, ACSL5, FOXD1, PLIN3, CDH6, CACNG6, HES1, SLC14A1, FAR2, UPP1, DLC1, MTMR2, ITGB1, TNFRSF12A, TEAD1, GBA3, JAG1, AXL, SLC27A3, ZNF165, BMPER, MACROD2, LDLR, CITED4, GPX1, CLTC, GGA1, PDE12, S100G, FAT1, CAPZA2, ANGPTL2, CD22, TBC1D32, SHH, EVPL, SLC38A4, LIF, SOCS3, AKR1E2, TERF2, NABP1, CAMK2B, SEMA3C, RBPJ, FAM3C, TXK, PLEKHG2, DCTD, TENM4, GRB10, ARHGAP12, HS3ST1, NTMT1, NKX2-3, PXN, MALL, SORCS1, NR2F2, SMURF2, ODC1, TSEN2, FAM107B, MPZL1, STK17A, FGF1, MAP3K7CL, BCAR1, SEMA3A, ABCA8, EPHA2, FNDC3B, ATG7, DCN, WNT7B, HAO1, NTM, HMGA2, HAS2, ADGRL4, IKZF2, TGFBR2, ERCC1, RAP2B, SH2D3A, SLC15A2, MSRB3, TCF7L2, COL22A1, TMEM255B, AKAP12, MCM7, NTSR1, NTNG1, MOSMO, OXR1, ASB4, MYEOV, SEMA3D, COLGALT2, SLC4A3, IER3, SFSWAP, IL1B, FSTL5, KLF4
